Paper: PMC6103486
Gene lists read by software from the paper's tables and supplementary files (Rummagene). Names were converted to human gene symbols, whatever the organism studied; row order is not kept.

Column: Data_Sheet_1.DOCX-2-Gene_symbol
Caption: Supplementary Table **S1**  Click here for additional data file
Genes (18): GNMT, NNMT, GSR, TBP, IGFBP2, HSD17B2, HGD, ACTB, MT-CO2, GCG, MT-ATP6, TOP2B, FOXO1, HAMP, KCNIP3, DAO, TCN1, TOP2A

Column: Data_Sheet_2.xlsx-Supplementary_Table_S6-Unnamed_2
Caption: Supplementary Tables S4, **S5**  Click here for additional data file
Genes (874): PKM, RAI2, PLP2, RSPH3, MDGA2, TMSB10, LTF, NGFR, HSD17B2, TBX2, FBXL7, SNAI2, ISG20, AMBN, GALNT18, AQP7, MTBP, SORL1, NTF3, SMO, FADS1, COL5A1, TPMT, KIF22, COL6A1, ZBTB18, NPR3, CA3, AJUBA, PRKRA, GAS2, MPEG1, LUM, EFHC1, MXRA5, KLHL32, PCK1, ACCS, COL1A2, EPHA3, MCM2, MECOM, URAD, GCLC, CAPN2, CAMK1G, THBS2, AOC3, TOMM7, PSMD14, BTG3, FKBP11, RTP3, ACE2, CCK, GSR, CCR2, MED31, TBX20, GPC6, FAM13B, VEGFC, KLF11, ITGA11, LAMTOR4, CYGB, EFCAB7, ATP5F1B, CKB, LUZP2, LDHB, ATP5MJ, DIO2, FES, CTH, ZFAND1, MXRA8, PSRC1, STK32B, PIMREG, PIK3IP1, FABP1, CYREN, KAZALD1, GABARAP, OR6C76, TMEM158, CCDC80, H2AC11, POLR2G, TMEM9, CPT2, SPNS2, LRIG3, G6PC3, RPL23A, LMO2, MCM3, TUBG2, ST6GALNAC1, TUBB3, ANLN, RAB17, LRRN3, TOMM70, RNF157, FBXO32, AKR1C3, RMI2, RPL7A, FOLH1, KDM8, OLFML1, SOX17, CPAP, MAG, PREP, RENBP, MMP2, SOD1, MAP3K1, MOSPD1, ZNF287, HOXA4, BTNL9, MFSD2A, SCRN2, PACS1, G0S2, NSMCE4A, EHD2, ROBO1, TSPAN33, NHSL1, KISS1, CCDC28A, RNFT2, GSTM3, CEBPB, KCND2, NDRG3, RHOD, HMCN2, AHCY, HESX1, NR0B2, NEURL3, WNT2B, RERG, MBOAT2, B4GALNT1, UBE2T, HMGCR, CLYBL, TMEM254, EAF2, H2AC21, TTC39B, POLD1, CTNNBL1, HINT3, HMGCL, MT-CO2, HAMP, LRRC4C, PTK7, ID1, CA14, LRRC4, RABEP1, SYNPO2, HSPA13, TRPM3, KCNIP3, NFE2L2, PALMD, WEE1, CFTR, ENOSF1, ARL3, PRXL2B, FGF14, ODAD4, ALCAM, SCGB1A1, BCO1, CYP7A1, SLC9A6, NMRAL1, TUFT1, CCNF, SIRT1, ZDHHC14, SMTN, CHN2, HJURP, TRAF2, ULK1, CAMP, SCML4, WNT5A, TSPO, TMEM25, RAB27A, MAGED4B, CCNB1, NPSR1, H2AC18, DLL4, DMBT1, RBMS3, DMD, PPARGC1A, SLC22A3, SH2D4A, IQUB, DDO, RPL14, GJA5, RILPL2, DUSP16, TADA1, FAP, HMGCS2, AKAP7, NDUFB6, TCF21, ZNF277, POU2F3, COL5A2, TSLIG3B, ADM2, PAK3, COL6A2, GYPC, SLC1A1, LOXL4, CCL2, TSLP, FAM81A, CRTAP, MNAT1, IGFBP1, PPA1, RGS18, PIGS, PHLPP1, SDF2L1, APOA4, GAB3, AKR1C1, TCN1, FAIM, FRK, AKR1D1, ANTXR1, PGM2, GINS3, GNMT, SMUG1, DCHS1, PPARG, MAP3K7CL, NONO, IGBP1, HOMER2, HTRA3, NALF2, CLEC3B, LRRC32, MIER1, P3H3, ARL14, PDGFC, FGD2, THY1, TYROBP, HORMAD1, INSYN2A, ANGPT1, GOT2, ARG1, FKBP5, PHLDB2, CLEC4G, CCNB3, SCD, STMN1, LARP6, GANC, FMOD, EXOC3L1, H2AC14, FASN, MOCOS, TFAM, NEDD9, ACSL4, MBNL3, ATF4, PJVK, C1QTNF6, MFAP2, NOL4L, RORC, ZFP28, HINFP, APOH, CCDC198, ZNF366, PKDCC, SHH, MYO1G, TAGLN, PRSS54, GOT1, ALDH2, AQP3, SGCD, CA9, HHIP, LIMS2, MMAB, AMDHD1, THBS1, SYT16, PRAP1, H1-5, RASL11B, FIGN, S100B, FGF10, SCCPDH, AK1, PARVG, PON3, CXCL8, HEY2, STAMBPL1, GPKOW, TGFB3, CBX5, C7orf25, CYP1A1, TROAP, XKR8, FAM3B, ASF1B, VWF, TKT, MYLK, ORC6, CCSAP, MGAT3, STOM, CXCL14, SLPI, SMC4, SEC61G, PIM2, HOXB4, RGS2, RPL5, TBC1D8B, BATF, CSAD, MXD3, MSRB3, H4C16, NDUFC2, SPAG5, BMP5, RANBP17, SIRPB1, TMEM178A, SAA1, ENDOD1, DHRS4, BLM, POLH, KLK3, TCF19, NFKBIL1, RAB37, PRAM1, JAG1, KNL1, PLXDC1, IDH2, PSMB9, SLC17A8, ENC1, SCARA3, ELF3, LRRC30, ISLR, ATOSB, SLA, ACVR2B, CCR9, PRKCE, TENT5B, RAB39A, UBE2QL1, HERC5, RABEPK, CX3CR1, DACT3, CDCA3, ABI1, PTGFRN, RIGI, ABHD3, BMX, ME3, ACVRL1, PPRC1, SRF, LGI2, C2, STC1, KLB, SPCS2, EVC2, ERBB2, ANXA8, LGALS8, H2AZ1, NDUFA11, SMIM5, FZD3, CAPSL, LRP3, HNMT, STAC, SUMO1, FBLIM1, GIPC1, AFAP1, LPAR1, PCDHB5, BAIAP2L2, ANXA2R, TMEM44, HMOX2, PBK, AKT2, RPS18, HGD, PMM1, FDFT1, SGO1, PECAM1, PDGFRL, TICAM1, PTGIS, TBCA, RPL3, GALNT16, SLC27A6, ERVW-1, ORAI3, TUB, SQLE, MYL6, KIF4A, PELI2, CACNB4, PDZRN4, GK, PLCD1, ZCCHC8, CLCN4, DAO, CDCA5, FABP5, CDH1, ADAMTS9, WWOX, TTC9, NCOA7, PIK3R4, TTPAL, NTN4, VAPB, AXIN2, TMLHE, NDUFS3, TSPAN2, MIIP, PGLYRP2, SHCBP1, ZBTB12, GATA2, ZFP3, EPHA2, TCEAL9, PTTG1, ACSF3, CAPN5, PSMB8, RETSAT, BOC, CPT1B, S100A12, FAM124A, SLC27A3, OR52J3, NEIL3, HES6, LEAP2, TCEAL2, PROCR, COL23A1, RFTN2, HBM, TOP2A, CNN1, GASK1A, MESP1, ZNF484, RARRES1, ITGAE, TIGAR, KIF11, FAM167B, TRIM58, SIL1, TMEM47, RPL36, MID1IP1, NANS, DEFB115, VIL1, TPM2, CCDC138, RPP30, ESRRG, DDIAS, PTCHD1, CX3CL1, LDLR, IRAK1BP1, BCAS4, POLR3D, CMPK2, KIF18B, ATP5F1A, ZMYM2, OAT, APOA5, F7, MCM10, ERICH5, TNFSF15, FOXO1, ENTPD3, RPL37A, DPAGT1, ARMH4, CDON, SLITRK1, SPP2, NHERF2, GZMB, MORC4, FGF11, GALT, NUDT1, DMP1, APLP2, HERC6, FAM171B, LOXL2, TOX3, FCGR1A, CD207, CKAP2, BBS2, NAALADL2, RELT, PSMC3IP, FADS6, GUCY1B1, DERA, OLFML2A, SCNM1, LIPE, MAMDC2, ASIC4, PYCR1, EBP, ZFP57, MTMR7, TINAG, ZNFX1, MAGI3, CCR6, TMEM176A, GJC2, GSK3B, GPSM3, SLC25A43, TKTL2, HYOU1, GPR153, SLC5A12, TNFRSF8, SEPTIN5, CENPW, RBP1, GALNS, SYNJ2BP, PIP4K2C, ADM5, ABRACL, FLVCR1, GAA, ATAD2, ZNRF3, TNXB, MT-ND3, GPD1, KCNMA1, SQOR, HSBP1L1, TGM2, TENM4, HMGCS1, KIF20A, DNAH1, PC, TSPAN1, PDZRN3, PLGRKT, NUF2, ACACA, RAMP1, RFLNA, PPP1R3B, ACSF2, TMEM100, ACAA1, PPP1R14A, LDLRAD4, PLLP, NPC1, RPL22, TMEM51, WDR37, PLPP4, TSC22D1, ZBTB35, COL1A1, HYI, PCDH7, CAMSAP1, SGK1, OBSL1, DNPH1, SGCB, GFRA3, RSPO3, CDK14, MOXD1, CLEC1A, SGCE, FFAR4, ADAMTS2, ZNF114, SEC14L3, ATP10A, HES1, OVGP1, EIF4B, ROBO4, FKBP10, MFGE8, COL4A6, NELFE, CCL19, INHBA, MMP23B, PTPN6, PLAT, KLF10, TESK1, ZWINT, HAND2, TMEM135, UBE2L6, SERPINH1, MMP8, SLC25A48, RIMKLA, IGFBP2, OTOP3, FKBP9, SEMA3F, HEYL, NRF1, CEP95, FADS3, SYNM, APBB1, ANKRD55, CBX2, NUDT9, PGP, CENPA, IMPDH1, SPARC, FAM174A, IQCJ-SCHIP1, SOAT1, DLGAP5, PLK1, ABTB3, PDXK, FDXR, FSCN1, FBXO44, GLP2R, KCNJ3, SLC60A1, METTL24, BEND6, PPEF1, DIRAS3, SC5D, PLEKHO1, MS4A1, E2F7, NREP, ATP1A2, ANGPTL2, NEK2, RBP7, CLEC11A, PI16, ALDH18A1, CCDC71L, TBCE, MACROH2A2, REEP1, WIF1, JAG2, APCS, RPL24, AEBP1, NQO1, VIM, SCN2A, CYTH4, H2BC5, CIITA, DLL1, SULT2A1, CIB2, CHST3, ACAT2, WNT9A, RPS27A, ARF5, NDUFS5, S100A9, FRZB, DUSP6, ACTA2, SLC38A5, GDF2, NDUFA1, MS4A2, RELB, C1QTNF4, TMEFF2, RFESD, LRRC45, ATE1, EXO1, ALAS2, EPHX3, NDUFS4, TBCEL, ROS1, COL7A1, RSAD1, GULP1, DCN, TIAM2, COL5A3, LSS, CENPI, CDC6, NNMT, RRAD, SCN2B, SERPINA6, RPS12, TIPARP, SOCS3, ADGRG3, HSPA2, DYRK3, L1CAM, AP3M2, PATZ1, LMLN, BGN, DNTTIP2, RDH16, CCR5, MMRN1, ISG15, DDX50, KIT, MOB1A, FIBIN, RPL23, MCOLN2, GSTA4, COPRS, CD300C, P4HA1, C1orf210, DOK1, ZFHX3, CD209, SPP1, TRNP1, PTRHD1, TNFRSF11B, S100A8, CDH3, SERPINA7, GPX3, SELENBP1, SEMA3G, ZBTB11, CBFA2T3, SPON1, NNT, CDKL4, SH3BGRL2, MZB1, MYD88, KIF23, MEF2C, ACLY, CPNE8, CDKN2D, LEPR, GCK, CKAP4, PAQR8, SSBP3, AMACR, IL1R2, CDH13, FILIP1, CSDC2, FAAP24, HCCS, UPP1, NPNT, GCLM, BARD1, C12orf57, CROT, RAD18, C1QTNF1, IGFBP5, ERG, FGF13
